Paper: PMC10235594
Source: Rummagene, which extracts columns of genes from supplementary tables. Genes are given as human symbols even where the study used another organism, and not in the table's order.

Column: fonc-13-1132702.pdf-1-ABL1
Genes (5): IDH2 MAPK3 EGFR FLT4 PTEN

Column: fonc-13-1132702.pdf-1-ACVRL1
Genes (5): MET GLMN KDR RASA1 ENG

Column: fonc-13-1132702.pdf-1-ALK
Genes (5): SMAD4 ERBB2 KRAS NRAS GNA14

Column: fonc-13-1132702.pdf-1-BRAF
Genes (5): GNAQ FGFR2 MAP2K1 PDGFRA STAMBP

Column: fonc-13-1132702.pdf-1-BRCA1
Genes (5): FGFR3 HRAS PDGFRB MAP3K3 TEK

Column: fonc-13-1132702.pdf-1-BRCA2
Genes (5): PIK3CA MAPK1 FLT3 TSC1 IDH1
